Gene lists read by software from the paper's tables and supplementary files (Rummagene). Names were converted to human gene symbols, whatever the organism studied; row order is not kept.

Genes (29): APOC1, FGB, APOF, SAA1, RBP4, SERPINA3, APOB, FBLN1, C8A, C6, C9, TF, CFI, IGFALS, F9, PGLYRP2, CLEC3B, APOA4, SERPINA10, PLTP, FETUB, C8G, VTN, HPX, SAA2-SAA4, ACTB, A1BG, APOD, HPR
Column: fneur-11-00692.nxml--3_7_Days_T1_to_3_Months_T2
Caption: explore the direction and strength of the regulatory effects between regulator and related proteins (**Table 5**)  Pearson's Correlation matrix with Fisher r to z transformations for complement proteins and their regulators between T1 and T2C1QAC1QBC1QCC1RC1SC4AC4BC2C3C6C7C8AC8BC8GC9

Genes (33): TF, C4BPB, GPLD1, C4BPA, SAA1, APOA4, FGA, AFM, APOA2, CPN1, PGLYRP2, C9, VTN, LRG1, ORM1, CFD, APOD, A1BG, FBLN1, HPX, A2M, APOB, ACTB, APCS, CFI, SAA2-SAA4, RBP4, SERPINA3, CSPG4, CLEC3B, C8A, LBP, IGFALS
Column: fneur-11-00692.nxml--Unnamed_3

Genes (7): C4BPA, C4BPB, CLU, VTN, SERPING1, CFH, CFI
Column: fneur-11-00692.nxml--Regulator

Genes (15): C1QC, C8A, C4B, C9, C1QA, C2, C6, C8G, C8B, C3, C4A, C1S, C7, C1R, C1QB
Column: fneur-11-00692.nxml--Complement_protein

Genes (125): C1QB, VTN, C1QA, C9, C1QC, C8B, HP, SERPINA4, CLU, CD14, SERPINF1, CFD, APOA4, F10, ITIH3, AMBP, APOA2, C4BPA, C7, C8G, ORM2, ACTB, FETUB, FBLN1, CPN2, C1S, APOL1, PLTP, PLG, C4B, CNDP1, F2, APOH, BCHE, A1BG, FN1, HBA2, F5, CLEC3B, GC, LGALS3BP, HABP2, APOM, JCHAIN, APOC3, SAA2-SAA4, AHSG, SERPINA10, IGLL5, APOC1, PGLYRP2, C4A, APOD, C8A, APOA1, IGFALS, LOC102723407, SERPINC1, HBA1, F12, ITIH1, SERPINA6, HRG, SERPING1, C3, CSPG4, ORM1, SAA1, FGA, RBP4, LBP, HBB, AZGP1, PROS1, KLKB1, SERPINA1, PON1, ECM1, HPX, ATRN, SERPIND1, TTR, LRG1, GPX3, APCS, FGG, SERPINA7, SELENOP, ITIH2, C5, CD5L, LUM, C1R, HPR, APOE, APOB, CPB2, CPN1, GPLD1, SHBG, BTD, SERPINF2, KNG1, TF, F13B, C2, VWF, CFH, C4BPB, APOF, FGB, LCAT, CFI, C6, A2M, F13A1, ITIH4, SERPINA3, AFM, C4B_2, CP, F9, GSN, AGT, FCN3
Column: Data_Sheet_1.xlsx-top_limma_t1_t3-Supplementary_Data_1_Differential_expression_outputs_from_limma_for_T1_vs_T2_T1_vs_T3_and_T2_vs_T3
Caption: filtering for at least 80% of data present across the protein, 163 proteins remained (**Supplementary Data 1**)  Click here for additional data file

Paper: PMC7399641
